Paper: PMC12444465 (part 2 of 2)
Gene lists read by software from the paper's tables and supplementary files (Rummagene). Names were converted to human gene symbols, whatever the organism studied; row order is not kept.

Column: mmc2.xlsx-Supplementary_Table_14-Supplementary_Table_14_The_differentially_expressed_genes_in_the_comparison_of_cEpi_HEOe_versus_cEpi_EOe
Genes (27): ATP5MK, RPL28, CCDC30, RPLP2, DDIT3, RPL37, RPL38, RPL32, RPS15, RPS27, RPL36, CFAP47, RPL37A, RPL34, RPL27A, MT2A, RPL31, RPL41, RPS13, RPL39, RPS26, FAU, LDLRAD4, RPLP1, AGAP1, CFAP54, RPL35A

Column: mmc2.xlsx-Supplementary_Table_15-Supplementary_Table_15_The_differentially_expressed_genes_in_the_comparison_of_mStr_HEOe_versus_mStr_EOe
Genes (639): NRG3, S100A11, HLA-B, SOD2, ALCAM, CTSF, CALD1, PRDX2, MARCKS, PRKG1, ARID1B, TCF4, DGKI, PMAIP1, PSD3, CPEB2, RNF144A, MAN2A1, THY1, ZEB1, MT-ATP6, IFI6, FTH1, NBL1, MYO9A, RNF24, NSMCE2, CRABP2, SLC2A13, FER, MYO5A, ITPRID2, VIM, CEMIP, TMEM204, TPM3, CHN1, MT-ND2, CEBPD, SEPTIN11, FJX1, GREM2, REEP3, COL4A2, ZSWIM5, ACTR2, CCN1, BIRC6, ARHGEF7, MME, RAB13, RESF1, FAF1, ETS1, MSRB3, PIEZO2, EPS8, DIP2C, VEGFC, YWHAZ, VPS13C, FBXL17, MXRA7, SETD5, COL5A2, PDE4D, THRB, CHI3L1, PELI1, WLS, RPS2, FKBP2, CTSC, PLD1, MRC2, COL5A3, PRAG1, DUSP1, ADM, PAG1, DOCK4, LAMC1, TXN, ARHGAP10, TWIST1, COP1, PTBP2, SERINC2, GRK5, RARRES2, RNF152, C19orf53, TSPAN5, GSK3B, PRSS23, GRN, CA12, COL5A1, ASPHD1, SSH1, BDKRB2, CLEC2B, GLUD1, MT1E, ANXA5, DYNLT3, COX6B1, IGF2BP2, FARP1, CD99, APP, MMP1, RANBP17, FXYD5, ISG15, CRIP2, TPM1, BMPR2, MT-ND4L, SQOR, GNAQ, ANKRD10, TNFRSF12A, NHSL2, MAML3, LHFPL6, INPP4B, PDE3B, SLC7A11, REV3L, PTPRN, CAMSAP2, MMP3, TJP1, PTGDS, ANGPTL4, JMJD1C, IFI27, CST3, SGIP1, APOD, CYGB, TACC1, MMP2, MYL12A, ATP6V0E1, SNX6, GPX4, CALCOCO2, LAMA4, C1R, GNG11, ISG20, DOCK9, APOE, MT-CO3, WDFY3, PLAUR, LRRFIP2, LPAR1, PTPRK, MT2A, ESR1, ADAMTS12, TRERF1, RIN2, CCN4, TUBA1A, TNS3, TFPI, LAMB1, COXFA4, TFB1M, ABCC3, DPP7, PAN3, MT-CYB, ANGPT2, PPFIBP1, NMB, PGRMC1, SPARC, ADAMTS2, MGST1, MCC, RABGAP1L, SEC14L1, PEAK1, RORA, TNFRSF11B, MAP2K1, NOTCH3, EXOC4, SERPINB2, PLCL1, CALCRL, GYPC, ITGA1, ID2, HPSE2, COL24A1, COL1A1, MYH9, JUN, CADPS, AKAP13, PDGFRA, NNMT, EXOC6B, RRAD, PTEN, SPON2, SLC22A23, DOCK10, IGFBP7, MYO1E, TRIO, ANO6, FILIP1L, TMBIM4, NOTCH1, NDUFS5, FLRT2, CCDC85B, HLA-C, PWWP3B, AKT3, NINJ1, FBXL7, NREP, CYP26B1, PDE8A, PKIG, RAD51B, MARCKSL1, CREB3L1, SPCS2, EBF1, FAM13A, FTL, RALA, COL3A1, IRAK3, MMP16, EPB41L2, RPSA, GLIPR1, EMP2, NPC2, POLR2L, ITGA4, MT-CO1, FLT1, PSAP, ARHGAP21, CNKSR3, PRRX1, ZFP36L1, CHST11, CLIP2, LOXL2, MEST, TMEM205, COX7A1, COL4A1, TIMP3, IQGAP1, NALF1, SMC5, STC1, OPTN, MID1IP1, APLP2, ETS2, CHD9, COTL1, ANKRD28, LCN1, LUM, COL6A2, UTRN, LY6E, MFGE8, CSF3, RICTOR, ZBTB38, SMC6, FAM162B, RUNX2, DUSP14, RUFY3, TMEM132A, CREG1, TRIB2, CXCL8, KLHL29, GADD45A, PDLIM4, RPL36AL, CTNNA1, ERBIN, CLEC11A, PAEP, ITGB1, LYST, WWC2, RBMS3, CTNNB1, CAMK2D, ZNF704, SPTSSA, KRT19, ASCC3, GLS, STAMBPL1, IQSEC1, PDZD2, DPP6, PAPPA, G0S2, S100A6, S100A13, GPNMB, MX1, MYO6, HLA-F, CAV2, SLC16A3, CITED2, AK5, IER3, HTRA1, FGF2, ITPRIPL2, PCOLCE, RAP1GDS1, LTBP1, CEBPB, PDPN, RPS6KA3, SERPINE1, HTRA3, FKBP1A, PPP1R12A, ASPH, CD81, NID2, UACA, SKIC3, FSTL1, ADA, NCKAP5, SDC2, UBL5, ANXA1, MACF1, FAM20C, SERPING1, SH3D19, FAM107B, METRN, AGAP1, TACC2, ZC3H12C, CCDC71L, ABCA1, HLA-A, DLC1, HEYL, PAMR1, TIMP1, RFX8, RGL1, BGN, ZBTB46, ISLR, NBEAL1, HILPDA, CLMP, RPS3, HES4, PUM2, S100A16, CD9, SMAD3, UXS1, TMEM158, IFITM2, IL1B, ID3, SELENOM, UBE2E3, FYN, KCND2, HNRNPA2B1, EPHA7, COPA, RAMP1, FCGRT, ITPR2, COL6A1, SBF2, TNFRSF19, CDH13, SSR4, TRPC4, FAH, DYNLL1, IL11, CRIM1, DYNC1H1, GLRX, MYO1B, RASSF8, RBP1, ANKH, MFAP4, ARHGEF12, SPRED1, OLFM2, NES, TGFB2, DCLK2, MICAL2, SLC35F3, ATP8B1, APBA2, TRAM2, MT-ATP8, IFITM3, MGAT5, ARHGAP6, CTSD, FADS1, SMYD3, PDE4B, PTGS1, TMEM132B, TSPAN15, ITGA2, MAP4K4, S100A10, CNIH3, DTX1, CD82, LCORL, TRPV2, ADGRA3, MAP4, TMEM59, MAP4K5, NHERF2, MT1X, AKR1B1, AFAP1L2, PAM, PDLIM2, AGPAT5, BACH1, GUCY1A2, CXCL1, PHGDH, IGF2, IL1R1, METTL9, CORO1C, PTPN13, VAV3, CD63, QPCT, LMBR1, NFKBIA, DENND2A, ACTR3, ARMC9, ITGA8, MT-ND5, CYBA, MDK, SMURF2, NAV1, AHNAK, GLUL, BTG1, GREM1, APBB2, F2RL3, ADAMTS14, NF1, SPRED2, KLF12, ZNF532, ANXA2, CLTC, FRMD6, RERE, TGM2, MAP1LC3A, DOCK6, SLC16A6, CD44, SPIRE1, C12orf75, MED13L, TCF12, P4HA2, VPS13B, ANKRD11, TOX2, NTM, HIPK2, NRG1, MAP1B, CD59, PITPNC1, RGS4, ECE1, COL1A2, MBD5, FAT1, TANK, SPTBN1, MT-ND4, SVIL, DCBLD2, TEAD1, HUWE1, WDR41, PLAU, EML5, SH3RF3, SSH2, ARHGAP24, APCDD1, A2M, TANC1, HSD11B1, AREG, NAMPT, MDM2, ANO10, IFITM1, ROR1, SEMA5A, HMGA1, UPP1, ARL4A, HEBP2, ATP6AP2, CAV1, IGFBP4, NECTIN3, LRFN5, TBC1D19, POMP, TPBG, ATP6V1G1, INHBA, AFF3, IGFBP2, LEPROT, B2M, PABPC1, SNRK, JAZF1, COXFA4L3, MMP10, STXBP5, CBLB, IL24, ARHGEF17, FOXO1, DIAPH2, DGKH, KAZN, BPGM, LRPAP1, PCCA, KLF7, F2R, PDGFRB, C1S, IL13RA2, OAZ1, CYTH3, ZBTB20, TMX4, CDC42BPA, HOOK3, MT-CO2, DST, MRPS6, NME2, SLC4A7, SERPINH1, MYO1D, KATNBL1, VEGFA, CADPS2, KMT2C, ADAMTS1, DCN, CCN2, DSP, LARGE1, THBS1, MYO10, COL6A3, ADAMTS5, RFTN1, ARHGAP18, RASAL2, IQGAP2, VCL, TBC1D4, MT-ND3, CTSL, SPOCK1, CTSA, ABHD17C, PLPP1, HECW2, PTPRE, TMOD3, TNFRSF21, UNC5B, EPS15, NCOR2, CTDSPL, PLP2, SAT1, ROCK2, RAI14, ANPEP, ID1, NXN, CTSB, TSPAN9, DKK3

Column: mmc2.xlsx-Supplementary_Table_16-Supplementary_Table_16_The_differentially_expressed_genes_in_the_comparison_of_pStr_HEOe_versus_pStr_EOe
Genes (500): BTG1, SERPINE1, STC1, ACP3, TNFRSF12A, ADM, CREB3L1, S100A10, IFI6, DCLK2, HNRNPH1, LPAR1, TNIP1, ATAD2, SASH1, A2M, UBASH3B, TYMS, VIM, HEBP2, MXRA7, C1R, SFPQ, IFITM3, NOTCH1, FXYD5, ACTR3, APOE, FKBP2, LUM, HLA-B, CDC42, CEBPB, TXN, IRAK3, GPX1, KLF6, RBP1, PDZD2, ANKRD28, MT-CO1, HTRA1, EEF1G, CCN2, ALCAM, UACA, ABHD17C, POMP, GYPC, COL4A2, MEST, MARCKS, HAS2, NFKBIA, SPON2, CCN4, PIEZO2, ATP6AP2, EIF4A1, PLSCR1, ITGB1, LAMC1, TCF4, CD81, HTRA3, PDLIM4, SSR4, G0S2, ZFP36L1, B2M, FADS1, HNRNPA2B1, ZNF704, MFAP4, MSRB3, NHERF2, SPTBN1, SDC2, CREG1, GLUL, CTSL, FCGRT, IL1R1, TUBA1A, HES4, INHBA, RNF144A, BDKRB2, AKAP13, HEYL, H4C3, CEBPD, FAM20C, EIF2S3, MT-ND3, VAV3, IGFBP4, CCDC71L, COXFA4, PDPN, ARHGEF7, ARHGAP6, CXCL1, ANKRD11, PDE3B, CDV3, CXCL8, ENO1, YBX3, ANPEP, FOXO1, NME2, RASSF8, LYST, THBS1, S100A6, ADAMTS6, CD151, CALD1, PRKG1, MCC, RAB13, TNFRSF21, GUCY1A2, CAV1, SERINC2, NCOR2, CA12, IL11, SPRED1, SEPTIN11, PAG1, IGFBP7, DST, GLIPR1, SLC16A6, PTN, CRABP2, JUN, C11orf96, ITPR2, GRK5, C12orf75, FLT1, ID3, LHFPL2, MT-ND5, CADPS2, COL6A1, FLRT2, DKK3, ISLR, MYL12A, ATP6V1G1, HSPD1, ABCC3, DAB2IP, FJX1, NOTCH3, MMP3, SQOR, VEGFC, PTGS1, TRAM2, COL4A1, ACTN4, TRIB2, DOCK9, CYTH3, GPX4, DHRS7, CCDC85B, HMGA1, NECTIN3, SGIP1, PDE4B, FTH1, SEMA5A, VMP1, MT1X, ZBTB38, AGTRAP, SMURF2, LTBP1, HSD11B1, SERPING1, CALCRL, ACTR2, UNC5B, THY1, PRDX2, CTSF, JMJD1C, CD63, TPBG, FTL, IER3, S100A11, DCN, SCG5, TIMP1, MACF1, PTMA, MDK, AK5, YWHAZ, CD59, PTPRN, CLMP, TGM2, IFI27, PTPRK, MX1, CTSA, RAMP1, CDCP1, DENND2A, PLAU, MT-ATP6, DLC1, GLS, SLC7A11, CYP26B1, SELENOM, ITPRID2, MMP14, RPS28, ARHGAP21, RASAL2, SLC4A7, MT-ND4L, MMP1, ATF3, LOXL2, CLIC1, CTHRC1, TFB1M, CYGB, CTNNA1, CAV2, STARD13, ITGA4, APLP2, PRXL2A, PDE4D, TOP2A, PNRC1, CDK1, TMBIM4, MYO1B, CTSK, PLPP1, MFGE8, TLE5, RFTN1, TMEM205, TPM1, COL1A1, RPS27L, MT-CO3, TIMP3, DPP7, FKBP1A, MYO10, GADD45A, UBE2E3, SSR3, MARCKSL1, MT-CO2, TNFRSF11B, IL13RA2, ARHGAP18, ETS1, SENP6, CLTC, NMB, SAT1, ADA, KLHL29, NXN, PABPC1, PRSS23, MGST3, COL1A2, FOSB, MGST1, CD9, ASPH, DCBLD2, CTSC, IGFBP2, CSMD2, APOD, TNFAIP3, NINJ1, PTGDS, TWIST1, MAP1LC3A, TPM4, MMP2, FILIP1L, HLA-A, TMEM59, FAM107B, PCDH18, QPRT, ID1, QPCT, PPP1R12A, SPARC, POLR2L, PAEP, ELL2, RPL17, CSF3, TMEM132A, MAP4K5, PELI1, WNT9A, DUT, NAMPT, CST3, CRIM1, APCDD1, KRT19, COL5A3, TMEM258, LRPAP1, ICAM1, MAP1B, LY6E, RPSA, DUSP5, CAMK2N1, ITGA2, CARHSP1, MAN2A1, DYNLT3, COL24A1, DUSP1, RNF152, TPM3, MAML3, IFITM2, MGAT5, ARHGAP29, COX7A1, NNMT, C1S, CAVIN1, MRPS6, AHNAK, STC2, TANC1, COL6A2, COX6B1, H1-1, COL6A3, COL5A1, AKR1B1, CCN1, DOCK4, LAMA4, PDGFRB, IL24, S100A4, SERPINB6, WLS, FARP1, ISG20, ATP6V0E1, CPEB2, NPC2, PPFIBP1, CDC42BPA, UBE2C, ZBTB46, KATNBL1, COXFA4L3, PTPRE, TYMP, TNFRSF19, KLF7, FAH, CEMIP, WDR41, COP1, MYH9, S100A13, ACP5, PMAIP1, S100A16, NDUFS5, PCNA, AFAP1L2, ITGA8, TAGLN, COL5A2, RAI14, PTPN13, RNF24, SERPINH1, PRAG1, MT2A, TMEM158, SPRED2, SACS, PCLAF, ARHGAP24, SRPX, MT-CYB, STXBP5, MMP10, UTRN, RRAD, FAP, CTSD, IFITM1, PDGFRA, SOD2, CD99, MT-ND2, LAMB1, TACC2, MICAL2, EIF4G2, F2R, ZEB1, ANGPTL4, NTM, NAV1, HSPA5, BPGM, NRG1, UBL5, DYNC1H1, MMP11, ANXA2, COL27A1, MT-ATP8, RARRES2, ASCC3, SERPINB2, SMS, TMX4, ROR1, MAP4, TFPI2, DGKH, RPS2, ERBIN, TFPI, PLAUR, GNG11, MMP9, FAT1, SNX6, MT-ND4, METTL9, CHI3L1, LCP1, GRN, ADAMTS1, IGF2, MT1E, ARPC2, LHFPL6, MMP19, SBDS, VCL, TCF12, NBL1, CTSB, MRPS24, EMP2, ABCA1, RIN2, PSAP, SPOCK1, COL3A1, CYBA, NREP, SET, ITPRIPL2, VEGFA, PDLIM2, CDKN1A, IGF2BP2, ARHGDIB, PCOLCE, GPNMB, ISG15, ADAMTS12, FSTL1, NES, ARHGEF17, DUSP14, PAPPA, ANXA5, MRC2

Column: mmc2.xlsx-Supplementary_Table_17-Supplementary_Table_17_The_differentially_expressed_genes_in_the_comparison_of_pStr2_HEOe_versus_pStr2_EOe
Genes (393): MED31, BSG, CD44, IDI1, HSP90B1, PCOLCE, TPST1, PDXK, CD248, ECE1, NDUFA13, LMAN1, IFITM3, TSPAN4, DEGS1, CLEC11A, FTH1, APOD, CD63, TYMP, CARHSP1, NUDT22, FBLN5, NT5E, ZFP36L1, DNAJC1, PON2, TAPBP, ECM1, SERPINH1, ATP6V0E1, LEPROT, GLRX, SREK1IP1, PDIA3, SGCB, TMBIM6, CASP4, TGM2, IFI27L2, NAMPT, MPHOSPH6, PLAT, COL6A2, PHC2, TPM4, RPL17, TPM3, TUSC3, VPS25, TECR, MME, HLA-E, MESD, F3, RARRES2, GYPC, HMGA2, RPS23, TMEM158, RPL15, CALR, GOLT1B, CTSA, SEC11A, PAMR1, EMP3, IFI6, PDGFRB, UBC, NDUFA11, COL4A2, FKBP2, EEF1A1, JUN, TMEM179B, CARD19, MT1E, FBLN1, LY6E, ERP29, SERINC2, COL5A1, NME2, CCDC107, AGTRAP, COL7A1, RPL4, HERPUD1, UBE2S, IER3, LOX, SYPL1, HNRNPA1, RPS20, DPP7, CYBA, HMGN2, LYST, NRP1, TMEM205, NFKBIA, IL1R1, INHBA, ADM, AEBP1, RIN2, SOD2, ITGA1, MMP1, NUCB2, ATP6AP2, PGRMC1, FTL, TM4SF1, CNIH1, HACD3, SERPINE1, PDPN, S100A11, TBX3, SERPING1, MAP1LC3A, BGN, RPL13A, TPBG, MYL9, LCP1, COL6A3, TMX4, RPL39, KDELR1, PHPT1, MGST3, SQOR, KRT19, CXCL8, MRPS21, MPZL1, FXYD5, HEBP1, HEXB, HERC4, TIMP2, DHRS7, ISLR, ERGIC3, QPCT, MLEC, MYDGF, HSP90AB1, RPS2, HLA-A, IFI27, ITGA5, ENG, CTSB, RPL3, IMP3, PSENEN, ATP1B3, EMP2, PDIA6, EMC3, CUTA, GLIPR1, CHMP2A, GNG5, SELENOT, RPS3A, HTRA1, EIF4A1, DYNC1H1, CD82, HSPA5, IER5L, CNPY2, CST3, RPS6, RPL9, NDUFV2, RPS3, AKR1B1, NUCLEOLIN, PDGFRA, NECTIN2, STC1, GSTM3, MMP2, COL6A1, CITED2, NPM1, LUM, CHIC2, CTSL, EGFR, MLF2, QPRT, CCDC85B, ANXA2, IGFBP7, CTSD, ENDOG, FAP, FDPS, B3GAT3, FADS1, SWI5, PHLDA1, UBE2L6, SET, RRBP1, ANPEP, PSAP, RPL7A, GRN, CNIH4, COL3A1, MMP14, PLAUR, CEBPB, JUNB, B2M, SSR4, RHOA, RABAC1, ID1, SCAND1, PLOD1, MPG, SSR1, RPN1, MFGE8, SEC61A1, PRDM1, HLA-B, RPL7, CD151, FAM20C, RPL31, IGFBP4, ITGA2, SAT1, RPL23, GANAB, EMILIN1, CTSK, FKBP1A, VKORC1, TMED9, OSMR, CLEC2B, SLC1A5, PRDX4, TMEM59, RPS7, MRPL34, MMP3, CD59, FAH, FAM162A, RPLP0, LRP10, TNFRSF12A, EMP1, ERO1A, RPS12, BCAP31, IGFBP6, MGST1, TMED10, TIMP1, RPN2, LGALS3BP, TMEM132A, RPS8, CLMP, VMP1, APLP2, SPCS1, S100A4, EBP, ACTB, NAP1L1, SCARB2, ITGB5, SELENOM, SLC75A1, PXDN, LAMP1, SSR2, SPCS2, VASN, RPSA, ANGPTL4, IFITM1, IGFBP2, G0S2, NDRG1, CHI3L1, ITM2B, CEBPD, MIF, GPX8, S100A13, P4HA2, GPNMB, NNMT, PSMB9, RCN1, JUND, CBR1, DUSP1, EMC7, ARHGAP22, CCDC71L, CHID1, FKBP10, TXNIP, PPIB, CD9, ANTXR1, YIPF3, STRA6, DCN, P4HB, GSN, SLC20A1, PPIC, HLA-C, TMED1, C11orf96, PDLIM4, YBX1, RCN3, TEX264, TMBIM4, SLC16A3, WNT5A, LRPAP1, TIMP3, SPCS3, CHCHD10, CALU, ATP2B1, BNIP3, SELENOS, APOE, EFEMP2, UACA, RPL5, NID1, ZFP36L2, MT2A, RPS4X, NBL1, VEGFB, CTHRC1, RPS16, TMEM45A, FUCA2, FCGRT, REEP5, LAPTM4A, MRPL22, ITGB1, NPC2, PABPC1, NINJ1, CAV1, ATP6V0B, IL13RA2, S100A6, TGOLN2, RPL27A, GJA1, RPL13, TUBA1B, ISG15, RDH11, TMCO1, OCIAD1, MMP10, SRPX, OSTC, COL1A2, HM13, SAR1B, DDIT4, PTGS1, CD81, JAGN1, KRTCAP2

Column: mmc2.xlsx-Supplementary_Table_18-Supplementary_Table_18_The_differentially_expressed_genes_in_the_comparison_of_rStr_HEOe_versus_rStr_EOe
Genes (598): GLG1, RPL31, PDGFRB, JUN, FUCA2, YWHAZ, RNASEK, TMBIM4, MYL12A, HSPA5, NBDY, SMYD3, VASN, BANF1, GUK1, SLC75A1, CST3, TYMP, COL6A1, IGFBP2, FRMD4A, CTSD, CKAP4, ITGA1, RPS12, COL5A1, CCDC107, INHBA, VIM, DAD1, SSR4, ANPEP, ATP13A3, MMP1, GPNMB, RPL13A, KDELR1, ZNF428, EEF1B2, RPL6, HSD11B1, GTF2H5, GNG5, RPS3, ITGB5, STRA6, SRPX2, CALD1, OS9, CTSL, METTL9, FTH1, ERP44, MAP1LC3A, RPL18, CYBA, RCN1, PAMR1, FN1, RPL13, ABHD17A, NUCB1, CAVIN1, DDIT4, DYNC1H1, IFI6, LUM, HM13, UBE2J1, VMP1, CASP4, RPL36, NPC2, RPL37, MT-CO1, CLTB, TCEAL4, MYL6, QPCT, PSMA7, UACA, TNFRSF12A, SERPING1, FBL, RERE, VEGFA, RPS29, CTSK, RPS3A, EXT1, NTAN1, ZFP36L1, APOD, DCTN3, MMP19, WDR1, RAD23B, COL1A2, RPLP0, RPS28, TPT1, IGF2R, PKN1, PAM, LGALS1, DDX5, SLC38A2, PTK7, ARCN1, ATP2B1, LAMP1, PGRMC1, LRRFIP1, F2R, TIMP1, PPIA, EEF1A1, MMP2, CALR, SIL1, FXYD5, FCGRT, SSR2, TBX3, PYURF, VPS25, PSMA4, CITED2, IFITM1, RPS8, TMCO1, PRDX4, ARPC1A, CD248, RARRES2, ERP29, LMAN1, DMAC1, MT-ND2, JARID2, SRGAP1, MRC2, RPL19, FOS, NDUFB5, EIF4A1, FKBP1A, CALM1, KRTCAP2, LRPAP1, TCEA1, RPN2, BICC1, HERC4, SLC20A1, ABL2, UBXN1, TMED9, PTGS1, RPL7, RPS27A, STRAP, JUNB, SND1, COL6A3, RPL10A, ENG, UQCRFS1, HIGD2A, EMP3, PNISR, FLNA, FUS, ITGB1BP1, AKAP12, DUSP1, RPL30, FAP, DDR2, RPS13, NID1, CNN3, H2AZ2, ZCRB1, MSMO1, TXNIP, TAGLN2, PCNP, ATXN1, GANAB, RPL15, IER3, SLC25A6, TNFRSF11B, UBE2E2, CCT4, MRPS6, RPL12, PTK2, MAML2, SUMO1, TPCN1, PAEP, CTSA, RPS4X, LAMC3, CCDC85B, PTPRG, SOD2, CLEC11A, FKBP10, RAD23A, RPL8, RPL18A, SNF8, SCARB2, IFITM3, RPS20, CLTC, EGR1, LY6E, THY1, NRP1, SUMF2, ANTXR1, EIF5A, HTRA1, PPP1CC, UBE2D2, SERPINE1, PAPOLA, SPCS2, AEBP1, CBLB, ECM1, CHD9, MMP14, RAMP1, RPL10, TMEM205, TWIST1, PSD3, ADM, BNIP3, TECR, SHISA5, RPL9, STC1, RPL35A, GLIPR1, RPL37A, RPL35, RPL23, RPLP2, IGFBP4, FNDC3B, ELOB, DST, PLP2, MMP10, UBC, PSAP, TPP1, RDH11, RPL38, GSTP1, RPL7A, SRPRB, ANAPC5, HLA-C, HADHA, RTRAF, PTEN, DUSP6, PFKFB4, PPM1G, FOXO1, MKLN1, TIMP2, MYDGF, EI24, COL6A2, NME2, MT-CO2, TMEM259, CCT5, ANKRD17, PDGFC, PDPN, YIPF5, WLS, B2M, ISLR, MT-ATP6, PTGDS, MT1X, EIF3H, CTHRC1, RPN1, INAFM1, MT-CO3, MFGE8, RACK1, FAM20C, MT-CYB, RPL24, RALBP1, SCD, PDGFRA, ANXA2, VAT1, ISG15, PTMS, FADS3, RPL17, ITGA3, SON, NDRG1, RTF2, TPBG, ACP5, CFL1, SH3PXD2B, COL3A1, MESD, ATP1B3, CCT8, MT-ND5, ABHD17C, RPS23, LAMP2, TAX1BP1, CLMP, COX4I1, RPS14, PDIA3, EIF2S3, REEP5, RPL39, G0S2, RPS7, RPL32, CUTA, RPL23A, SYPL1, ANGPTL4, EMP2, ITGA2, XBP1, KRT19, SDF2, GPX1, ID3, CEMIP, RPL27A, PLAT, IFITM2, PTP4A2, MYO10, ERGIC1, RPL21, ATP6AP2, TGM2, TMED10, PCBP2, RPL14, RPL36A, GABARAP, GOLGB1, GNB2, ZFAND3, AGAP1, PDIA4, YBX1, WASF2, C1S, JMJD1C, ACTN4, NDUFA13, EMILIN1, RCN3, NPTN, HLA-B, RPL27, ITGA5, THBS2, SEMA5A, CD9, PPDPF, TPM4, POMP, DCN, ANP32A, HNRNPM, MRPS2, GALNT1, PLAUR, MYADM, MIF, UQCRH, SLC1A5, CD59, RPL5, FBLN1, CD44, RPS24, SH3GL1, TMEM158, ARL2, S100A13, CD63, HMGA2, ARMC9, NF1, SRPX, MXRA7, CAPNS1, IL1R1, VPS35, CSRP1, MAP3K5, ST13, CMPK1, MT1E, EIF3L, CXCL8, TSPAN4, SH3RF3, ATP5F1A, SLC16A6, ATRAID, MT-ND3, ITM2B, DHRS7, MMADHC, RPS2, PDE4B, TMX4, WNT5A, TERF2IP, RPS18, RPS25, TAPBP, MT2A, RPS27, RPS19, INSIG1, JPT1, NAMPT, SLC2A3, ATP6V1D, TMBIM6, TGOLN2, PRRX1, PPIB, EIF4G3, MMP3, EEF2, CTSB, SLC16A3, CNIH3, ERO1A, EMC7, RPS11, LEPROT, RRBP1, IFI27, SEC61A1, EEF1G, ID1, ICAM1, SLC3A2, GJA1, LOXL2, APOE, NDUFAB1, CD151, DYNC1LI2, PDIA6, GLUL, IGFBP7, EGFR, MT-ND1, BCAP31, DEGS1, PDLIM4, RPL4, MT-ND4, MGST1, APLP2, RPL11, SAT1, F3, CAV1, BSG, HNRNPD, COL4A2, FBLN5, HINT1, EMP1, HEXB, GDI2, NNMT, LSM4, PRR16, DERL2, P4HA1, SRI, ARHGAP22, DPP7, PCOLCE, SSR3, DNAJC3, SELENOM, RPS15A, DENND2B, HLA-A, HLA-F, HEXA, GRN, HILPDA, RPS5, COL18A1, CHI3L1, MARCKS, ASAP1, NALF1, CHIC2, ANP32B, PITPNC1, SERINC2, PLOD3, NECTIN2, RASSF8, CCDC71L, HNRNPA1, RPS16, GSPT1, RPS21, GNG12, HSP90AB1, SERPINH1, PLOD1, CAPZA1, FAM162A, RPLP1, TMEM132A, PXDN, RPSA, HSP90B1, NPM1, P4HB, LOX, SURF4, TMSB4X, NAP1L1, NRDC, RPL3, SEC62, CALU, TXNL4A, UQCRB, SFPQ, MDK, WSB1, ACTB, FDPS, LAPTM4A, ITGB1, POU2F2, TPST1, FADS2, TIMP3, ARPC2, LGALS3BP, ELL2, AIDA, VKORC1, TMEM59, RPS6, ZBTB20, OSMR, CEBPD, HNRNPAB, FAH, P4HA2, RPS9, IL24, LTBP2, CLEC2B, EMC3, GBE1, TPM3, FADS1, SQOR, COL12A1, CD81, COL7A1

Column: mmc2.xlsx-Supplementary_Table_28-Supplementary_Table_28_Primer_sequences_of_the_target_genes
Genes (6): PAEP, MMP1, MMP3, MT-CO1, MT-ND4L, HSD17B2
